Paper: PMC12532418
Source: Rummagene, which extracts columns of genes from supplementary tables. Genes are given as human symbols even where the study used another organism, and not in the table's order.

Column: 13048_2025_Article_1814.nxml-Table-Gene
Genes (8): PRDX1, LAMC3, CTRC, LAMB2, SKP1, ACOT1, LAMC1, CTRL

Column: 13048_2025_Article_1814.nxml-Table_7-Gene; 13048_2025_1814_MOESM3_ESM.xlsx-Sheet1-Supplementary_Table_3_PDB_IDs_Source_Species_and_Homology_Data_for_Target_Proteins
Genes (5): CTRC, PRDX1, SKP1, LAMC1, LAMB2

Column: 13048_2025_1814_MOESM1_ESM.xlsx-Sheet1-Unnamed_1
Genes (57): ARSA, SSU72, MICA, CXCR2, PDE8B, DDR1, CTRL, SKP2, DNPEP, HTR6, ABCA1, ERAP1, NEK11, EPHB4, PDE9A, CUL1, PDE6D, LAMC3, LAMB2, CTRC, CRBN, HIBCH, TAF1A, ACOT1, EPHB6, NR6A1, CXCR1, CDC7, MRE11, SKP1, PRDX1, NEK1, ASF1A, SHC1, EPHA1, PEF1, LAMB3, VHL, CDK7, PDE1B, ERAP2, TPM3, ACOX1, KCNC4, ACOX3, PDE6B, AHR, LMNA, EPHB3, EPHA4, PON2, HEXB, NEK6, MYH7B, LAMC1, PDGFA, EPHB2
